Paper: PMC8150897
Source: Rummagene, which extracts columns of genes from supplementary tables. Genes are given as human symbols even where the study used another organism, and not in the table's order.

Column: pharmaceutics-13-00700.nxml--Formula
Caption: with some modifications, and the composition of the prepared NVH-loaded chitosomes are shown in **Table 2**  Formulations of the experimental design and their response resultsX1:Ratio of the Volume of CSL Solution to TPP SolutionF1F2F3F4F5F6F7F8
Genes (6): F5, ATP5PF, F7, F3, F8, F2
